Paper: PMC2847232
Gene lists read by software from the paper's tables and supplementary files (Rummagene). Names were converted to human gene symbols, whatever the organism studied; row order is not kept.

Column: gkp1169.nxml--Repair-related_genes
Caption: mRNA expression in the mock-treated and IPTG-treated Hp3′SS and HB7 cells. As shown in **Table 2**  Relative expression of repair-related genes in EBV DNase-expressing cellsMMRMSH2MSH6MLH1PMS2NERERCC1XPAXPBXPFBER/TCRCSACSBHRBRCA2Rad51
Genes (12): BRCA2 ERCC1 ERCC3 ERCC4 HR MLH1 MRC1 MSH2 MSH6 NR1H2 PMS2 XPA
